Paper: PMC5027110
Gene lists read by software from the paper's tables and supplementary files (Rummagene). Names were converted to human gene symbols, whatever the organism studied; row order is not kept.

Column: 12864_2016_3075_MOESM1_ESM.xlsx-TableS1-Unnamed_3
Genes (40): ADAMTS7, APOA1, APOB, APOE, CNNM2, COL4A1, COL4A2, CXCL12, CYP17A1, EDNRA, FES, FURIN, GGCX, GUCY1A1, HDAC9, IL6R, KCNE2, LDLR, LIPA, LPL, MIA3, MRAS, NT5C2, PCSK9, PDGFD, PEMT, PHACTR1, PLG, PLPP3, RAI1, RASD1, SLC22A5, SMG6, TCF21, TRIB1, UBE2Z, VAMP8, WDR12, ZC3HC1, ZEB2

Column: 12864_2016_3075_MOESM3_ESM.xlsx-Additional_file_4_csv-Gene1
Genes (39): ADAMTS7, APOA1, APOB, APOE, CNNM2, COL4A1, COL4A2, CXCL12, CYP17A1, EDNRA, FES, FURIN, GGCX, GUCY1A1, HDAC9, IL6R, KCNE2, LDLR, LIPA, LPL, MIA3, MRAS, NT5C2, PCSK9, PDGFD, PEMT, PHACTR1, PLG, PLPP3, RAI1, RASD1, SMG6, TCF21, TRIB1, UBE2Z, VAMP8, WDR12, ZC3HC1, ZEB2

Column: 12864_2016_3075_MOESM3_ESM.xlsx-Additional_file_4_csv-Gene2
Genes (38): ADAMTS7, APOA1, APOB, APOE, CNNM2, COL4A2, CXCL12, CYP17A1, EDNRA, FES, FURIN, GGCX, GUCY1A1, HDAC9, IL6R, KCNE2, LDLR, LIPA, LPL, MIA3, MRAS, NT5C2, PCSK9, PDGFD, PEMT, PHACTR1, PLG, PLPP3, RAI1, RASD1, SMG6, TCF21, TRIB1, UBE2Z, VAMP8, WDR12, ZC3HC1, ZEB2

Column: 12864_2016_3075_MOESM3_ESM.xlsx-Additional_file_4_csv-ENSG1
Genes (38): ADAMTS7, APOA1, APOB, APOE, CNNM2, COL4A1, COL4A2, CXCL12, CYP17A1, EDNRA, FES, FURIN, GGCX, GUCY1A1, HDAC9, IL6R, KCNE2, LDLR, LIPA, LPL, MIA3, MRAS, NT5C2, PCSK9, PDGFD, PEMT, PLG, PLPP3, RAI1, RASD1, SMG6, TCF21, TRIB1, UBE2Z, VAMP8, WDR12, ZC3HC1, ZEB2

Column: 12864_2016_3075_MOESM3_ESM.xlsx-Additional_file_4_csv-ENSG2
Genes (37): ADAMTS7, APOA1, APOB, APOE, CNNM2, COL4A2, CXCL12, CYP17A1, EDNRA, FES, FURIN, GGCX, GUCY1A1, HDAC9, IL6R, KCNE2, LDLR, LIPA, LPL, MIA3, MRAS, NT5C2, PCSK9, PDGFD, PEMT, PLG, PLPP3, RAI1, RASD1, SMG6, TCF21, TRIB1, UBE2Z, VAMP8, WDR12, ZC3HC1, ZEB2
